Paper: PMC4783229
Source: Rummagene, which extracts columns of genes from supplementary tables. Genes are given as human symbols even where the study used another organism, and not in the table's order.

Column: v1.xml-Table_2-a_Top_significantly_upregulated_genes_in_samples_with_HS
Genes (13): ARHGAP36, CCBE1, CDKN1C, ELAVL2, GNG4, KIAA1217, KIT, PCSK1, QPCT, SCRN1, SPRY1, STRIP2, SV2C
